Paper: PMC7296114
Source: Rummagene, which extracts columns of genes from supplementary tables. Genes are given as human symbols even where the study used another organism, and not in the table's order.

Column: fnins-14-00571.nxml--Disease
Caption: accounting for diverse cellular dysfunctions, but also likely reflect some compensatory responses to proteotoxicity (**Table 2**)  Gene expression impairments in polyQ SCA mouse modelsSCA1SCA2SCA3SCA6SCA7SCA17
Genes (5): ATXN1 ATXN3 ATXN7 CACNA1A TBP

Column: fnins-14-00571.nxml--Causative_gene_protein
Genes (6): ATXN1 ATXN2 ATXN3 ATXN7 CACNA1A TBP

Column: fnins-14-00571.nxml--Main_interactors
Genes (17): ANP32A CIC CRX DDX6 FOXO4 GTF2B HDAC3 KAT2A MYOD1 PML RBM17 SIRT1 SP1 TARDBP TBP USP22 XBP1
